Gene lists read by software from the paper's tables and supplementary files (Rummagene). Names were converted to human gene symbols, whatever the organism studied; row order is not kept.

Genes (690): ABCA1 ABLIM1 ACOX2 ACRBP ACVRL1 ADAMTS2 ADGRD1 ADGRE3 ADGRG1 ADK ADORA2B AGFG1 AHCY AKR1B1 ALDH1A1 ALOX15B ALOX5AP AMPH ANG ANKRD12 ANKRD22 ANKRD44 ANPEP ANXA4 AP1S2 AP3M2 APEX1 AQP3 AQP9 ARHGAP18 ARHGAP29 ARL4C ARL5B ASGR1 ASGR2 ASPH ATM ATP6V0E1 ATP6V0E2 ATP6V1D B3GNT8 BACH2 BAIAP2 BATF BCL11B BCL2A1 BEX2 BEX3 BIRC3 BLOC1S1 BLVRB BMP2K BRD2 C12orf57 C12orf75 C14orf119 C1QA C1QB C1QC C1orf54 CACNA2D3 CAMK1 CAMK1D CAMK4 CAPG CARD11 CARD19 CAVIN2 CAVIN3 CBLB CBR1 CCL3 CCL3L1 CCL4 CCL4L2 CCL5 CCNB1IP1 CCNL1 CCR1 CCR2 CCR7 CD14 CD163 CD1C CD2 CD244 CD247 CD27 CD28 CD300LF CD320 CD3D CD3E CD3G CD4 CD5 CD6 CD63 CD69 CD7 CD79A CD79B CD82 CD83 CD8A CD8B CD96 CD99 CDA CDC25B CDC42EP1 CDIP1 CDK2AP1 CDK5 CDK6 CEACAM4 CEBPD CENPK CES1 CETP CHAF1A CIITA CKAP4 CLEC10A CLEC2D CLEC4A CLEC5A CLIC3 CLU CMTM3 CMTM5 CNFN CNIH4 COL9A2 COL9A3 COMTD1 CORO2A COXFA4L3 CPNE5 CR1 CRTAP CRY1 CSKMT CSRNP1 CST7 CTSA CTSD CTSW CXCL1 CXCL3 CYBRD1 CYFIP2 CYP1B1 CYP2S1 CYSLTR2 CYSTM1 DAB2 DDHD1 DDX3X DDX3Y DHCR24 DIP2A DNAJB9 DNAJC10 DNAJC15 DNAJC9 DPEP2 DSC2 DST DUSP2 DYM DYSF E2F2 EEF1A1 EEF1B2 EEF1G EEF2 EEIG1 EFNB1 EGR1 EIF1AY EIF2S3 EIF3E EIF3L EIF4A2 EIF4A3 EIF4B EIF4EBP3 ELANE ELP2 EMP1 ENG ENOSF1 EOLA1 EPHB2 EPHX2 EPSTI1 ERO1B ETHE1 ETS1 ETV3 ETV7 EVL F5 FAAH FADD FADS2 FAM135A FAM151B FAM20A FAM89A FBP1 FCER1A FCGR1A FCGR2B FCGR3A FCMR FGFBP2 FKBP11 FKBP5 FLT3 FLT3LG FOLR2 FOLR3 FOSL1 FPR1 FPR2 FTCDNL1 FURIN FUS FUT7 FXYD6 GABBR1 GADD45A GADD45B GAPDH GAPT GAS6 GATA3 GBP4 GBP5 GCA GCHFR GIMAP7 GLIPR2 GM2A GMPR GNG11 GNG5 GNG7 GNLY GOLGA8B GP9 GPER1 GPR155 GPR174 GPR183 GPR27 GPR35 GRB10 GRN GSE1 GZMA GZMB GZMH GZMK GZMM H1-0 H1-2 H2AJ H2BC12 HBB HCAR2 HCAR3 HCFC1R1 HEATR5A HEXIM1 HGSNAT HLA-DMA HLA-DMB HLA-DOA HLA-DPA1 HLA-DPB1 HLA-DQA1 HLA-DQA2 HLA-DQB1 HLA-DRA HLA-DRB1 HLA-DRB5 HLA-G HLX HMGB2 HMGB3 HOPX HOXA10 HOXA9 HP HPGD HRH2 HSD3B7 HSPA2 HSPA5 HSPA8 HTRA1 ID1 IDH1 IER5 IFI16 IFI27 IFI27L2 IFI6 IFITM2 IFITM3 IFNGR2 IFRD1 IGF2BP2 IGFBP2 IGFBP7 IGSF6 IKZF3 IL10 IL18BP IL1B IL1R2 IL2RB IL32 IL7R IMPDH2 INPP4B IQCN ISCA2 ITGA2B ITGA6 ITK ITM2A JUN JUNB JUP KAT2A KCP KIAA1958 KIFC3 KLF10 KLF12 KLF5 KLHDC7B KLHL15 KLHL5 KLRB1 KLRD1 KLRG1 LAT LBH LBX2 LCK LEF1 LGALS1 LGALS2 LGALS3BP LHFPL2 LILRA5 LILRB4 LIME1 LMBRD1 LMNB1 LRBA LRG1 LTB LTB4R LY6E LY9 MAL MAP2K6 MAP4K1 MARCO MAT2A MATK MCEMP1 MCTP2 MEPCE METTL9 MFGE8 MGST1 MGST3 MLLT11 MLLT3 MMP25 MNDA MOSPD3 MPIG6B MPP7 MPZL2 MRPL27 MRPL35 MS4A1 MS4A4A MSRB1 MT-ND3 MT1E MT1F MT1G MT1X MT2A MTRFR MYCL MYL6B MYL9 MYLIP NAP1L1 NAPSA NCR3 NDUFB9 NFATC2 NFE2 NFKB2 NFKBIA NFKBIZ NFXL1 NHERF1 NIBAN2 NKTR NLRC3 NOTCH4 NPIPB4 NPM1 NR4A1 NR4A2 NR4A3 NSUN6 NTSR1 NUFIP2 OAS1 OCIAD2 OGFRL1 OGT OLIG1 OSBPL1A OSCAR OTOF OXNAD1 PABPC4 PADI4 PARP15 PASK PATL2 PCED1B PDE4DIP PDE7B PDLIM1 PDLIM7 PEA15 PEAK3 PF4 PGD PHC3 PID1 PIK3IP1 PIM1 PIM2 PLAC8 PLBD1 PLCB1 PLCG1 PLD4 PLEKHG2 PLEKHG3 PLK2 PLP2 PMAIP1 PNMA5 PNRC1 POLR2A POMP PPARG PPBP PPM1N PPP1R10 PRF1 PRKACB PRKAR2B PRKCG PRKCQ PRKX PRLR PROK2 PTCH2 PTPRCAP PTRH2 PTTG1 PTX3 PYCARD PYHIN1 QPCT RAB13 RAB37 RAB5IF RASA4 RASGRP1 RASSF1 RBKS RETN RFX2 RGS1 RHOB RHOC RHOH RIC3 RNASE1 RNASE2 RNASE3 RORA RPL17 RPL21 RPL26 RPL36A RPL4 RPS10 RPS17 RPS27 RPS4X RPS4Y1 RPS6KA5 RSRP1 RTN1 RTP4 S100A10 S100A11 S100A12 S100A4 S100A6 S100A8 S100A9 S100P S1PR1 SAMD3 SAPCD2 SARAF SASH1 SCML1 SCML4 SCN1B SDC4 SELENOM SELL SEMA6B SERINC2 SERPINB1 SERPINB10 SERPINB2 SETDB2 SF1 SFXN1 SH2D1A SH2D2A SH3BGRL3 SH3PXD2B SIGLEC1 SIK2 SIK3 SIRAL2 SIRPD SIRPG SIT1 SKAP1 SLC25A29 SLC38A1 SLC39A8 SLC40A1 SLC66A3 SLC9A1 SLFN12L SLPI SMG1 SMIM3 SMOX SNRNP35 SNRPN SOCS1 SORBS3 SPARC SPINT2 SPOCK2 SQLE SRGAP3 SRGN SRSF8 SSBP2 ST14 STAT4 STMN3 SYNE2 SYTL3 TAF4B TAGAP TALDO1 TASOR2 TBC1D10C TBC1D9 TC2N TCEA3 TCF7 TCN2 TDP1 TDRD9 TENT5C TESPA1 TEX14 TFDP2 TGFBI TGFBR3 THBD THBS1 THEM4 THEMIS TIMP1 TMEM107 TMEM154 TMEM191C TMEM204 TMEM255B TMEM38A TMIGD2 TMT1B TNF TNFAIP3 TNFAIP6 TNFRSF25 TNFSF8 TNIK TOP1MT TP53I11 TPCN1 TPM4 TPPP3 TPST1 TRABD2A TRAF5 TRAPPC1 TRAPPC6A TRAT1 TREML1 TRIM58 TRIM7 TSC22D1 TSC22D2 TSHZ2 TSPAN2 TSPAN4 TSPO TSPOAP1 TSPYL2 TSTD1 TTC3 TTN TTYH2 TUBB1 TXK TXN TXNDC17 UBTD1 UQCRHL URGCP USP18 UTRN UTS2 UTY VAMP5 VNN2 VSIG4 VSTM1 VWA5A WASF1 WDR49 WDR74 WLS WSB1 YME1L1 ZAP70 ZBTB10 ZBTB20 ZDHHC1 ZDHHC12 ZFAND1 ZFY ZG16B ZMAT1 ZNF331 ZNF33B ZNF358 ZNF703
Column: mmc11.xlsx-Table_S11-Unnamed_6

Paper: PMC13019583
